Paper: PMC7755774
Source: Rummagene, which extracts columns of genes from supplementary tables. Genes are given as human symbols even where the study used another organism, and not in the table's order.

Column: JCLA-34-e23558-s001.doc-0-ACE
Caption: the manufacturer's protocol; this kit targets 162 genes known to cause renal diseases (Appendix **S1**)  Appendix S1  Click here for additional data file
Genes (23): ACTN4, AGT, AGTR1, AGXT, AHI1, ALMS1, ANKS6, APOA1, APRT, AQP2, ARHGDIA, ARL6, ATP6V0A4, ATP6V1B1, AVPR2, B2M, B9D1, B9D2, BBS1, BBS10, BBS12, BBS2, COQ8B

Column: JCLA-34-e23558-s001.doc-0-BBS4
Caption: the manufacturer's protocol; this kit targets 162 genes known to cause renal diseases (Appendix **S1**)  Appendix S1  Click here for additional data file
Genes (23): BBS5, BBS7, BBS9, BSND, CA2, CASR, CC2D2A, CEP164, CEP290, CEP41, CLCN5, CLCNKA, CLCNKB, CLDN16, CLDN19, CNNM2, COL4A3, COL4A4, COL4A5, COL4A6, COQ2, COQ6, CSPP1

Column: JCLA-34-e23558-s001.doc-0-CTNS
Caption: the manufacturer's protocol; this kit targets 162 genes known to cause renal diseases (Appendix **S1**)  Appendix S1  Click here for additional data file
Genes (23): CUL3, DGKE, DIS3L2, DMP1, DYNC2H1, EGF, ENPP1, EYA1, FGA, FGF23, FGFR1, FRAS1, FREM2, FXYD2, GATA3, GLA, GLIS2, GPC3, GRHPR, GRIP1, HNF1B, HOGA1, HPSE2

Column: JCLA-34-e23558-s001.doc-0-IFT122
Caption: the manufacturer's protocol; this kit targets 162 genes known to cause renal diseases (Appendix **S1**)  Appendix S1  Click here for additional data file
Genes (23): IFT140, IFT172, IFT43, IFT80, INF2, INPP5E, INVS, IQCB1, KCNA1, KCNJ1, KCNJ10, KLHL3, LAMB2, LMX1B, LRIG2, LYZ, LZTFL1, MKKS, MKS1, MUC1, MYH9, MYO1E, NEK1

Column: JCLA-34-e23558-s001.doc-0-NEK8
Caption: the manufacturer's protocol; this kit targets 162 genes known to cause renal diseases (Appendix **S1**)  Appendix S1  Click here for additional data file
Genes (23): NPHP1, NPHP3, NPHP4, NPHS1, NPHS2, OCRL, OFD1, PAX2, PDE6D, PHEX, PKD1, PKD2, PKHD1, PLCE1, PTPRO, REN, RET, ROBO2, RPGRIP1L, SALL1, SCNN1A, SCNN1B, SCNN1G

Column: JCLA-34-e23558-s001.doc-0-SDCCAG8
Caption: the manufacturer's protocol; this kit targets 162 genes known to cause renal diseases (Appendix **S1**)  Appendix S1  Click here for additional data file
Genes (23): SIX1, SIX5, SLC12A1, SLC12A3, SLC1A1, SLC22A12, SLC2A2, SLC34A1, SLC3A1, SLC4A1, SLC4A4, SLC5A2, SLC7A7, SLC7A9, SMARCAL1, SOX17, TCTN2, TCTN3, TMEM138, TMEM216, TMEM231, TMEM237, TMEM67

Column: JCLA-34-e23558-s001.doc-0-TNXB
Caption: the manufacturer's protocol; this kit targets 162 genes known to cause renal diseases (Appendix **S1**)  Appendix S1  Click here for additional data file
Genes (17): DYNC2I1, DYNC2I2, TRIM32, TRPC6, TRPM6, TTC21B, TTC8, UMOD, UPK3A, WDPCP, WDR19, WDR35, WNK1, WNK4, WT1, XDH, ZNF423
